Paper: PMC9674649
Gene lists read by software from the paper's tables and supplementary files (Rummagene). Names were converted to human gene symbols, whatever the organism studied; row order is not kept.

Column: 41598_2022_24386_MOESM1_ESM.docx-1-Genes
Caption: For PCR analysis, 88 target genes and 43 miRNAs were selected (Supplementary Tables **1**)  Supplementary Information
Genes (70): RPS11 ATP5MC1 SDHA NDUFS8 NDUFB7 NDUFA3 ATP6V0D1 NDUFA13 NDUFA10 PYGM GPI LDHB HIF1AN SOD2 NDUFA5 COX6A1 PGK1 COXFA4 COX10 HK2 CAT GPX3 ATP6V1C1 NDUFA11 ATP5MF EGLN2 COX7A2 GPX4 HMOX1 ATP5MC2 NDUFAB1 RPL32 PFKM EGLN1 CCS NDUFV1 NDUFA12 SDHC PDK1 ALDOC NDUFA9 HIF1A NDUFS6 COX5B COX6C NDUFB8 NDUFA6 EGLN3 MCL1 NDUFS5 SDHB COX7A1 COX15 EPAS1 NDRG4 GAPDH SDHD ATP6V1F ATP5F1B ACTB ATP5MG SOD1 CS ATP6V1E1 NDUFA8 ATP6V1B2 NDUFS1 ENO1 TXN NDUFS7

Column: 41598_2022_24386_MOESM1_ESM.docx-2-Gene
Caption: For PCR analysis, 88 target genes and 43 miRNAs were selected (Supplementary Tables **1**)  Supplementary Information
Genes (19): PYGM COX5B NDUFA13 ATP5MC2 NDUFS8 HIF1A SOD1 NDUFB7 NDUFA8 LDHB NDUFB8 NDUFA9 EGLN1 TXN NDUFV1 COX6A1 GPI ATP5F1B CS

Column: 41598_2022_24386_MOESM1_ESM.docx-3-Gene
Caption: For PCR analysis, 88 target genes and 43 miRNAs were selected (Supplementary Tables **1**)  Supplementary Information
Genes (49): NDUFS8 NDUFB7 NDUFS7 NDUFA8 ENO1 NDRG4 COX7A1 ATP5MF NDUFA10 COX6A1 EGLN2 NDUFA11 ATP5MG ATP5F1B ATP6V1F ALDOC ATP5MC2 NDUFB8 SDHC COX5B CCS CS COX7A2 PDK1 SDHA PGC NDUFA5 PFKM COX6C HIF1A NDUFA9 NDUFS6 GPI EGLN3 NDUFA6 CAT COX10 EGLN1 NDUFA3 SOD1 ATP6V1B2 NDUFV1 ATP6V1E1 NDUFAB1 LDHB NDUFA13 COX15 ATP6V0D1 GPX4
